Paper: PMC4245829
Gene lists read by software from the paper's tables and supplementary files (Rummagene). Names were converted to human gene symbols, whatever the organism studied; row order is not kept.

Column: 12859_2014_Article_367.nxml--Unnamed_0
Caption: gene expression data on human aging were obtained from Van den Akker et al. [**1**]  Top-25 age-associated genes with increased expression level (Van den Akker et al. [19])GPR56HF1SYT11ARP10B3GAT1(CD57)SLC1A7IFNGDSCR1L1ARK5PIG13SPUVEPDGFRBEDG8MARLIN1TGFBR3GZMBDEFA3KRT1CX3CR1STYK1ADRB2GAF1CTSLGFI1TTC38
Genes (24): RCAN2, GZMB, JAKMIP1, S1PR5, PRSS23, ADGRG1, STYK1, GFI1, CTSL, KRT1, SYT11, APOBEC3H, DEFA3, ADRB2, CX3CR1, TGFBR3, TTC38, RAB11FIP5, PDGFRB, NUAK1, SLC1A7, IFNG, C1orf21, CFH
